Gene lists read by software from the paper's tables and supplementary files (Rummagene). Names were converted to human gene symbols, whatever the organism studied; row order is not kept.

Genes (11): ESR1 PHF19 SIRT1 MTF2 ESR2 HDAC2 AEBP2 SUZ12 PGRMC2 RBBP7 PGRMC1
Column: NIHMS826773-supplement-1.docx-0-Target_Protein
Caption: women in the focus sample had completed a GnRH agonist-induced hormone manipulation protocol (see **Figure S1**)

Genes (13): SIRT1 RBBP7 PHF19 AEBP2 EZH1 EED JARID2 HDAC2 PHF1 RBBP4 SUZ12 MTF2 EZH2
Column: NIHMS826773-supplement-1.docx-6-Control_vs_PMDD_untreated_or_estradiol_treated
Caption: women in the focus sample had completed a GnRH agonist-induced hormone manipulation protocol (see **Figure S1**)

Paper: PMC5495630
